Paper: PMC8241188
Gene lists read by software from the paper's tables and supplementary files (Rummagene). Names were converted to human gene symbols, whatever the organism studied; row order is not kept.

Column: IDRD_24_1245368.nxml--Unnamed_6
Caption: this method, the aqueous phase consisted of 15% w/v Alb solution in distilled water. **Table 1**  Composition of the prepared plain and drug-loaded Alb MSF1F2F3F4F5F6F7 F8 F9F10F11
Genes (6): ATP5PF, F10, F11, F2, F3, F5
